Paper: PMC6999120
Gene lists read by software from the paper's tables and supplementary files (Rummagene). Names were converted to human gene symbols, whatever the organism studied; row order is not kept.

Column: 1678-7757-jaos-28-e20190393.nxml--Root_canal
Caption: **Table 2**  Percentage distribution of root canal types found according to the AAE (2017) classificationCIBPSinglePM100%MBML
Genes (5): MB NDUFB6 OCA2 PRB1 THPO
